Paper: PMC8226607
Source: Rummagene, which extracts columns of genes from supplementary tables. Genes are given as human symbols even where the study used another organism, and not in the table's order.

Column: cells-10-01402.nxml--Sirtuin
Caption: SIRT7 are predominantly located in the nucleus, and SIRT2 is found in the cytoplasm (**Table 3**)  Localisation and activity of sirtuins in mammalsSIRT1SIRT2SIRT3SIRT4SIRT5SIRT6SIRT7
Genes (7): SIRT1 SIRT2 SIRT3 SIRT4 SIRT5 SIRT6 SIRT7
